Paper: PMC8960564
Source: Rummagene, which extracts columns of genes from supplementary tables. Genes are given as human symbols even where the study used another organism, and not in the table's order.

Column: 438_2022_Article_1860.nxml--Gene_symbol; 438_2022_Article_1860.nxml--Ensembl_Gene_ID
Caption: The CNV data and clinical information for **1**  Gene list in PDGFRA pathwayENSG00000170345ENSG00000111537ENSG00000177606ENSG00000138448ENSG00000112658ENSG00000134853ENSG00000124181ENSG00000126767ENSG00000162434ENSG00000145675ENSG00000160691ENSG00000121879ENSG00000167193ENSG00000099942ENSG00000182533ENSG00000177885ENSG00000101266ENSG00000105974ENSG00000115904ENSG00000107263ENSG00000107338ENSG00000138606
Genes (22): CAV1 CAV3 CRK CRKL CSNK2A1 ELK1 FOS GRB2 IFNG ITGAV JAK1 JUN PDGFRA PIK3CA PIK3R1 PLCG1 RAPGEF1 SHB SHC1 SHF SOS1 SRF
